Gene lists read by software from the paper's tables and supplementary files (Rummagene). Names were converted to human gene symbols, whatever the organism studied; row order is not kept.

Genes (30): CXCL8, IFNA1, IL10, IL12A, IL12B, IL13, IL17A, IL17B, IL18, IL1A, IL23A, IL33, IL4, IL6, IRAK1, IRAK2, IRAK4, IRF3, IRF5, TAB1, TBK1, TLR1, TLR2, TLR4, TLR6, TNF, TRAF3, TRAF6, TRAM1, TRAM2
Column: MI2017-9891673.nxml--Gene
Caption: synthesized in Sangon Biotech Inc. (Shanghai, China) using bioinformatic tools and are listed in **Table 1**  Sheep gene specific primers for qRT-PCRβ-actinTLR1TLR2TLR4TLR6MyD88IRAK1IRAK2IRAK4TRAF6TAB1TRAF3TBK1TRAM1TRAM2IRF5NF-κBIRF3IL1αIL1βIL4IL6IL8IL10IL12AIL12BIL13IL17AIL17BIL18IL23AIL33TNFαIFNβTGFβ

Paper: PMC5434471
